Paper: PMC13575422
Gene lists read by software from the paper's tables and supplementary files (Rummagene). Names were converted to human gene symbols, whatever the organism studied; row order is not kept.

Column: gkag876_supplemental_file.pdf-0-Upregulated; gkag876_supplemental_file.pdf-0-Unnamed_0
Genes (50): HCCS, RPL31, STS, XK, FERMT1, TMEM40, LIN7B, MXD1, GPM6B, NALCN, TMSB10, DECR1, ANO2, CD99, KCNAB2, ERO1B, TIMP1, SYNDIG1, ATP2B4, BEX4, CLEC11A, CNFN, TMEM59L, CC2D2A, NIPAL2, ETFB, CPS1, PEX11G, HECW1, IL32, MMP2, SYP, SEMA3G, ATP2B3, WDR54, SEC14L2, PTGS2, MAPRE3, DHRS2, COL16A1, REEP1, TBXA2R, HSPB1, MAP2, TRAPPC6A, CYBA, MEIS3, SNAI2, PCSK1N, ARX

Column: gkag876_supplemental_file.pdf-1-NPTX2; gkag876_supplemental_file.pdf-1-ENSG00000106236
Genes (53): ACTR1B, NGF, RGS4, TCEAL4, LGALS8, YIPF4, TMEM176B, PIN1, BEX2, CPE, EVA1A, EFR3A, TP53I3, NTS, UNC5A, POLE4, TMEM255A, SFRP5, PXDN, FOLR1, TRPC4, SFRP4, CDK18, GPR12, SLC6A11, EFEMP1, NDUFA1, GNG11, B3GAT1, IFI6, NCKAP1L, NPY, SPINK2, IRF6, GNGT1, PAIP2B, NEDD9, CARD6, BFSP1, CMPK2, UNC50, SLC30A3, SPARC, CCT6B, APOC1, YPEL5, CCL2, BEX1, MMP24, QPCT, FNDC4, FHL2, NENF

Column: gkag876_supplemental_file.pdf-2-ANXA1; gkag876_supplemental_file.pdf-2-ENSG00000135046
Genes (53): MCTP2, COX5B, PLEKHH2, CHST7, SYTL1, ASTN1, WNT3A, KCNMA1, GALNT14, RPS27A, OCIAD2, DEF8, PGCKA1, SYTL2, CCN3, CHST4, ANKRD31, HSPB8, SYT14, PLK2, ADAM21, ST6GAL2, DMRT1, ABHD1, CNIH3, SNRPG, KCNH1, STXBP5L, PRADC1, DUSP10, RPL37, OSR1, C1RL, C16orf89, VAV1, LANCL3, NLRC5, NXPH2, SP110, SHISAL2B, GALNS, CHAC2, SYTL5, SLC40A1, CSRP1, RGL1, EMX1, CGREF1, FAHD2B, IDNK, NDUFS6, ABCA8, HNMT

Column: gkag876_supplemental_file.pdf-3-IRX6; gkag876_supplemental_file.pdf-3-ENSG00000159387
Genes (51): LMOD1, ZNF610, FBN1, TLR3, B3GALNT1, LARP6, SLC66A3, BEX3, SERPINI1, KCNS3, HAAO, VSNL1, ZCCHC18, MESP1, NEUROD2, INAVA, SLFN12, PRKCB, CYBB, BEAN1, FAAH2, ARNT2, OXGR1, REPS2, LRRN2, SMIM43, RIC3, MAP6, UGT3A2, AZGP1, ACYP2, BMERB1, RBFOX3, KRCC1, VAT1L, NFU1, TRANK1, TMEM266, TGFA, BDKRB2, PCDH19, MRPL36, DYNLT3, PTGER4, NRTN, IGFBP7, B3GNT2, ABCG1, PHYHIPL, RPL13, SEMA6B

Column: gkag876_supplemental_file.pdf-4-ZNF738; gkag876_supplemental_file.pdf-4-ENSG00000172687
Genes (52): NLRP11, CYP4X1, ADGRG2, ATOH7, COMMD1, ZNF418, ZNF676, PHLDA3, IGSF5, RGS7, NTF3, MAGEB6, SLCO3A1, TCEAL3, ABCD2, TTC32, C14orf39, TCEAL8, HAP1, RINL, TMEM17, EFCAB13, SLIT3, STARD6, TCEAL9, LCLAT1, COL4A5, COA5, CREG2, SFN, SLC35F3, TRABD2A, CYP7B1, BTC, BDNF, KCNK12, LPL, SCN4B, LYG2, FAM181B, IFITM1, GABRD, SAXO2, EID2B, PTRHD1, FAM110C, SLC30A10, S100A2, SLC24A3, ZNF320, CCDC89, XKRX

Column: gkag876_supplemental_file.pdf-5-LAMB3
Genes (33): PTPN20, ZNF90, NUP62CL, OST4, MT-ND4L, HYLS1, MT-ND6, C19orf73, ZNF257, UBL5, ZNF880, SLC6A17, EML6, H2BC26, LBH, SHISA4, CCDC152, SMIM10L2B, HMSD, RFPL4A, C19orf38, ZNF525, C1GALT1C1L, CYS1, QRICH1, UBE2QL1, SYCE1L, MT-ND3, BRINP2, C1orf53, TMSB4X, C2orf92, RYR2

Column: gkag876_supplemental_file.pdf-5-ENSG00000196878
Genes (30): HMSD, HYLS1, UBL5, C2orf92, SYCE1L, UBE2QL1, C1GALT1C1L, ZNF880, QRICH1, SMIM10L2B, ZNF90, RYR2, CYS1, LBH, SHISA4, ZNF525, PTPN20, OST4, H2BC26, C19orf38, SLC6A17, TMSB4X, C19orf73, BRINP2, C1orf53, ZNF257, RFPL4A, EML6, CCDC152, NUP62CL

Column: gkag876_supplemental_file.pdf-9-FAM184B; gkag876_supplemental_file.pdf-9-ENSG00000047662
Genes (53): ZNF671, FOSB, TRIP10, RGS17, NAV3, GDF15, PLXDC2, CCND1, SLC16A7, UBR4, DACH2, BMP2, SDK2, P2RX5, NFATC1, HOXC11, CDK6, NES, MNT, CHAC1, ZNF532, ULBP1, ARID3A, MDN1, NTHL1, STC2, SEMA4G, MDK, SLC6A15, SYT1, PTGFR, KIF17, CTH, PDE1A, PHC1, NFATC4, SLITRK3, NDRG1, NLK, EPHA6, BARX1, GLA, MEOX2, BCHE, NOTCH3, KCNQ4, RENBP, KCNJ8, LAMC3, CRAT, HOXB5, CDC42EP1, SAT1

Column: gkag876_supplemental_file.pdf-10-LPIN3; gkag876_supplemental_file.pdf-10-ENSG00000132793
Genes (53): FASN, RAC3, TERT, EPHA5, PPFIA2, GALNT13, TTYH2, LARP1, TSC22D3, IFI44L, DOK3, VEGFC, DDR2, MERTK, ZFC3H1, MSI1, RBP7, AGTR1, IGFBPL1, ADAMTS3, MXRA8, IFI16, SLITRK5, NHSL1, COL3A1, ZIC1, HHIP, RHOF, EDNRB, ALDH1L2, DCLRE1C, INTS6L, FBN2, MYC, CBS, SFRP2, TENT5B, DMRTA2, NEK8, PCDH10, THEM4, C2CD2, AMN, KCNJ3, PPRC1, SLC7A1, CLDN3, ALPL, AR, PLA2G7, SLC43A1, TLCD1, IRS4

Column: gkag876_supplemental_file.pdf-11-P2RY1; gkag876_supplemental_file.pdf-11-ENSG00000169860
Genes (50): ARL17A, PARVA, TMEM220, S100A4, SLC29A2, TRIB1, MYO1C, BCOR, RIPPLY3, CTNNA3, ARC, TNK1, HACD4, VSTM2B, NECTIN3, ETV4, SLC6A9, PER1, SART1, BRSK2, PRKN, AMIGO1, LSAMP, COL5A2, ZNF804A, MAFF, SPRY4, SACK1H, TRIM8, SSH3, PLEKHN1, CHSY3, FOSL1, MAGEH1, PLEC, CHRM4, MYRIP, PLK3, B3GALT1, DDI2, SYCP2, KCND2, SHISA2, EHBP1L1, KRABD2, MUS81, AGMO, ADAMTSL5, RNF135, GALNTL6
